Paper: PMC11402624
Gene lists read by software from the paper's tables and supplementary files (Rummagene). Names were converted to human gene symbols, whatever the organism studied; row order is not kept.

Column: mmc4.pdf-1-Unnamed_0
Genes (5): APC MUC16 RYR2 TP53 TTN

Column: mmc4.pdf-1-Unnamed_1
Genes (7): CXCL1 IDS SPINK4 TERF2IP TIMP1 TMEM98 TUBA1C

Column: mmc6.txt--GT
Genes (181): A4GALT A4GNT ABO ALG1 ALG10 ALG10B ALG11 ALG12 ALG13 ALG14 ALG2 ALG3 ALG5 ALG6 ALG8 ALG9 B3GALNT1 B3GALNT2 B3GALT1 B3GALT2 B3GALT4 B3GALT5 B3GALT6 B3GAT1 B3GAT2 B3GAT3 B3GLCT B3GNT2 B3GNT3 B3GNT4 B3GNT5 B3GNT6 B3GNT7 B3GNT8 B3GNT9 B4GALNT1 B4GALNT2 B4GALNT3 B4GALNT4 B4GALT1 B4GALT2 B4GALT3 B4GALT4 B4GALT5 B4GALT6 B4GALT7 B4GAT1 C1GALT1 CERCAM CHPF CHPF2 CHSY1 CHSY3 COLGALT1 COLGALT2 CSGALNACT1 CSGALNACT2 DPM1 DPY19L1 DPY19L2 DPY19L3 DPY19L4 EOGT EXT1 EXT2 EXTL1 EXTL2 EXTL3 FKRP FKTN FUT1 FUT2 FUT3 FUT4 FUT5 FUT6 FUT7 FUT8 FUT9 GALNT1 GALNT10 GALNT11 GALNT12 GALNT13 GALNT14 GALNT15 GALNT16 GALNT17 GALNT18 GALNT2 GALNT3 GALNT4 GALNT5 GALNT6 GALNT7 GALNT8 GALNT9 GBGT1 GCNT1 GCNT2 GCNT3 GCNT4 GCNT7 GLT1D1 GLT6D1 GLT8D1 GLT8D2 GXYLT2 GYG1 GYG2 GYS1 GYS2 HAS1 HAS2 HAS3 LARGE1 LARGE2 LFNG MFNG MGAT1 MGAT2 MGAT3 MGAT4A MGAT4B MGAT4C MGAT4D MGAT5 MGAT5B OGT PIGA PIGB PIGM PIGV PIGZ POFUT1 POFUT2 POFUT3 POFUT4 POGLUT1 POGLUT2 POGLUT3 POMGNT1 POMGNT2 POMT1 POMT2 QTGAL QTMAN RFNG ST3GAL1 ST3GAL2 ST3GAL3 ST3GAL4 ST3GAL5 ST3GAL6 ST6GAL1 ST6GAL2 ST6GALNAC1 ST6GALNAC2 ST6GALNAC3 ST6GALNAC4 ST6GALNAC5 ST6GALNAC6 ST8SIA1 ST8SIA2 ST8SIA3 ST8SIA4 ST8SIA5 ST8SIA6 STT3A STT3B TMTC1 TMTC2 TMTC3 TMTC4 UGCG UGGT1 UGGT2 UGT8 XXYLT1 XYLT1 XYLT2
